Source: Rummagene, which extracts columns of genes from supplementary tables. Genes are given as human symbols even where the study used another organism, and not in the table's order.

Genes (40): ACTG1 CCDC50 CD164 CEACAM16 COCH COL11A1 COL11A2 CRYM DIABLO DIAPH1 EYA4 GJB2 GJB3 GJB6 GRHL2 GSDME HOMER2 KCNQ4 KITLG LMX1A MCM2 MYH14 MYH9 MYO1A MYO6 MYO7A NLRP3 OSBPL2 P2RX2 POU4F3 PTPRQ REST RIPOR2 SIX1 SLC17A8 TBC1D24 TECTA TJP2 TMC1 TNC
Column: gi-2018-16-4-e20.nxml--Locus_OMIM
Caption: than one locus has been identified for several syndromes. There are currently 11 syndromes (**Table 4**)  Syndromic hearing loss genes according to Hereditary Hearing Loss Homepage [6]Alport syndromeCOL4A3COL4A4COL4A5Branchio-Oto-Renal syndromeEYA1SIX5SIX1CHARGE syndromeSEMA3ECHD7Jervell & Lange-Nielsen syndromeKNCQ1KCNE1Norrie diseaseNDPPendred syndromeSLC26A4FOXI1KCNJ10Perrault syndromeHSD17B4HARS2CLPPLARS2TWNKERAL1Stickler syndromeCOL2A1COL11A1COL11A2COL9A1COL9A2Treacher Collins syndromeTCOF1POLR1DPOLR1CUsher syndromeMYO7AUSH1CCDH23PCDH15SANS/USH1GSee Note AUSH2AADGRV1/VLGR1/GPR98WHRNCLRN1Waardenburg syndromePAX3MITFSNAI2SOX10EDNRBEDN3

Genes (6): AIFM1 COL4A6 DIAPH3 POU3F4 PRPS1 SMPX
Column: gi-2018-16-4-e20.nxml--Gene_OMIM

Paper: PMC6440668
